Paper: PMC6646331
Gene lists read by software from the paper's tables and supplementary files (Rummagene). Names were converted to human gene symbols, whatever the organism studied; row order is not kept.

Column: 41598_2019_46715_MOESM4_ESM.xlsx-DrugBank_approv_protein_targets-Unnamed_2
Caption: dataset library were selected for the comparison. Tanimoto score calculated for each pair of **3**  Table S3
Genes (1989): A1BG, A2M, AADAT, AARS1, AARS2, AASS, ABAT, ABCA1, ABCB1, ABCB11, ABCC1, ABCC2, ABCC5, ABCC8, ABCC9, ABL1, ABL2, ACAA1, ACACA, ACACB, ACAD8, ACADM, ACADS, ACADSB, ACAT1, ACE, ACE2, ACHE, ACOX1, ACP1, ACP3, ACP5, ACSL1, ACSL3, ACSL4, ACSS1, ACSS2, ACTA1, ACTG1, ACTN1, ACY1, ACY3, ACYP2, ADA, ADAM28, ADCY1, ADCY2, ADCY5, ADGRD1, ADH1A, ADH1B, ADH1C, ADH4, ADH5, ADH7, ADI1, ADK, ADORA1, ADORA2A, ADORA2B, ADORA3, ADRA1A, ADRA1B, ADRA1D, ADRA2A, ADRA2B, ADRA2C, ADRB1, ADRB2, ADRB3, ADSS1, ADSS2, AFM, AGT, AGTR1, AGTR2, AGXT, AGXT2, AHCY, AHR, AHSG, AHSP, AIFM1, AKR1A1, AKR1B1, AKR1B10, AKR1C1, AKR1C2, AKR1C3, AKR1C4, AKR1D1, AKT1, ALAD, ALAS1, ALAS2, ALB, ALDH18A1, ALDH1A1, ALDH1A2, ALDH1A3, ALDH1B1, ALDH2, ALDH3A1, ALDH3A2, ALDH3B1, ALDH3B2, ALDH4A1, ALDH5A1, ALDH6A1, ALDH7A1, ALDH9A1, ALDOA, ALK, ALKBH2, ALKBH3, ALOX15, ALOX5, ALPG, ALPL, ALPP, AMBP, AMD1, AMN, AMT, AMY1A, AMY2A, AMY2B, ANG, ANO1, ANPEP, ANXA1, ANXA2, ANXA3, ANXA4, ANXA5, AOC1, AOC3, APCS, APEX1, APLP1, APLP2, APOA1, APOA2, APOA4, APOBR, APOC2, APOC3, APOD, APOE, APOH, APOL1, APP, APRT, AQP1, AR, ARF1, ARG1, ARG2, AS3MT, ASGR2, ASIC1, ASIC2, ASL, ASMT, ASNS, ASPA, ASPH, ASRGL1, ASS1, ATF1, ATF2, ATF3, ATF4, ATF5, ATF6, ATF7, ATIC, ATM, ATOX1, ATP1A1, ATP1A2, ATP1A3, ATP2C1, ATP4A, ATP4B, ATP5F1A, ATP5F1D, ATP5MG, ATP5PO, ATP6V1A, ATP6V1B2, ATP6V1C1, ATP8A1, AVPR1A, AVPR1B, AVPR2, AZGP1, AZIN2, B2M, B4GALT1, B4GALT2, B4GALT3, B4GALT4, BAAT, BBOX1, BCAT1, BCAT2, BCHE, BCL2, BCL2L1, BCR, BDH1, BDKRB1, BDKRB2, BDNF, BECN1, BGLAP, BHMT, BHMT2, BIRC5, BLVRA, BLVRB, BMP4, BMPR1A, BMPR2, BRAF, BRCC3, BST1, BTK, C1QA, C1QB, C1QBP, C1QC, C1R, C1S, C3, C4A, C4B, C4BPA, C4BPB, C5, C8A, C8B, C8G, C9, CA1, CA10, CA11, CA12, CA13, CA14, CA2, CA3, CA4, CA5A, CA5B, CA6, CA7, CA8, CA9, CACNA1A, CACNA1B, CACNA1C, CACNA1D, CACNA1E, CACNA1F, CACNA1G, CACNA1H, CACNA1I, CACNA1S, CACNA2D1, CACNA2D2, CACNA2D3, CACNB1, CACNB2, CACNB3, CACNB4, CACNG1, CACNG2, CAD, CADPS, CADPS2, CALB2, CALCR, CALM1, CALM2, CALM3, CALR, CALR3, CALY, CAMK2G, CAMLG, CANT1, CANX, CAPS, CARS1, CARS2, CARTPT, CASK, CASP1, CASP3, CASQ1, CASQ2, CASR, CAST, CAT, CBR1, CBS, CBX5, CCKAR, CCKBR, CCL2, CCL8, CCND1, CCR5, CCS, CCT3, CD163, CD19, CD1A, CD2, CD22, CD247, CD274, CD33, CD38, CD3D, CD3E, CD3G, CD4, CD44, CD52, CD55, CD80, CD86, CDH5, CDK2, CDK4, CDK6, CDKN1A, CDO1, CEACAM1, CES1, CFB, CFH, CFI, CFL1, CFTR, CHAT, CHD1, CHIT1, CHP1, CHRM1, CHRM2, CHRM3, CHRM4, CHRM5, CHRNA1, CHRNA10, CHRNA2, CHRNA3, CHRNA4, CHRNA5, CHRNA6, CHRNA7, CHRNA9, CHRNB1, CHRNB2, CHRNB3, CHRNB4, CHRND, CHRNE, CHRNG, CHUK, CIB1, CIB2, CKB, CKM, CKMT1A, CKMT2, CKS1B, CLCN2, CLCNKA, CLEC14A, CLEC3B, CLEC4E, CLIC1, CLU, CMPK1, CMTR1, CNGA1, CNR1, CNR2, COL1A1, COL1A2, COL2A1, COL3A1, COMP, COMT, COX4I1, COX5A, COX5B, COX6A2, COX6B1, COX6C, COX7A1, COX7B, COX7C, COX8A, COXFA4, COXFA4L2, CP, CPB1, CPB2, CPE, CPN1, CPN2, CPNE1, CPQ, CPS1, CPT1A, CPT2, CRAT, CRBN, CREB1, CRH, CRHR1, CROT, CRYZ, CS, CSAD, CSF1R, CSF2RA, CSF2RB, CSF3R, CSK, CSNK2A1, CSRP1, CSTB, CTBP1, CTDSP1, CTH, CTLA4, CTNNB1, CTNS, CTPS1, CTRB1, CTSD, CUBN, CXCL12, CXCR1, CXCR4, CYB5A, CYB5R1, CYB5R3, CYBA, CYBB, CYCS, CYP11A1, CYP11B1, CYP11B2, CYP17A1, CYP19A1, CYP1A2, CYP1B1, CYP21A2, CYP26A1, CYP26B1, CYP26C1, CYP27B1, CYP2B6, CYP2C19, CYP2C8, CYP2C9, CYP2D6, CYP2E1, CYP3A4, CYP3A43, CYP3A5, CYP3A7, CYP4A11, CYP51A1, CYSLTR1, CYSLTR2, CYTH2, DAND5, DAO, DARS1, DARS2, DBH, DCD, DCK, DCN, DCXR, DDAH1, DDAH2, DDC, DDR1, DDR2, DDX39B, DDX5, DGKA, DGKD, DGKG, DHCR7, DHFR, DHODH, DHRS3, DHRS4, DIO3, DLAT, DLD, DLG4, DNMT1, DNPEP, DPEP1, DPP4, DPYD, DPYSL2, DRD1, DRD2, DRD3, DRD4, DRD5, DSP, EARS2, EBP, EDNRA, EDNRB, EEF1A1, EGF, EGFR, EGLN1, EGLN2, EGLN3, EHHADH, EIF4A1, EIF6, ELANE, ELN, ELOVL4, ENO1, ENPEP, ENPP1, EPCAM, EPHA2, EPHA5, EPHB4, EPOR, EPRS1, EPX, ERBB2, ERBB4, ERO1B, ESD, ESR1, ESR2, ESRRA, ESRRB, ESRRG, F10, F11, F12, F13A1, F13B, F2, F2R, F2RL3, F3, F5, F7, F8, F9, FAAH, FABP2, FABP6, FADS1, FADS2, FARS2, FARSA, FARSB, FASN, FBN2, FBN3, FBP1, FCER1A, FCER1G, FCGR1A, FCGR2A, FCGR2B, FCGR2C, FCGR3A, FCGR3B, FCN3, FDPS, FDX1, FDXR, FECH, FEN1, FFAR1, FGA, FGB, FGF1, FGF19, FGF2, FGF4, FGFR1, FGFR2, FGFR3, FGFR4, FGG, FGR, FHIT, FKBP1A, FLNA, FLT1, FLT3, FLT4, FN1, FOLH1, FOLR1, FOLR2, FOLR3, FOS, FPGS, FPR1, FRK, FSHR, FTCD, FTH1, FTL, FTO, FURIN, FXN, FXYD2, FYN, G6PD, GAA, GABBR1, GABBR2, GABRA1, GABRA2, GABRA3, GABRA4, GABRA5, GABRA6, GABRB1, GABRB2, GABRB3, GABRD, GABRE, GABRG1, GABRG2, GABRG3, GABRP, GABRQ, GABRR1, GABRR2, GABRR3, GAD1, GAD2, GADL1, GAMT, GANAB, GANC, GAPDH, GAPDHS, GART, GATB, GATM, GBA1, GC, GCA, GCAT, GCDH, GCGR, GCH1, GCLC, GCLM, GCSH, GDF5, GDNF, GFER, GFUS, GGACT, GGCX, GGPS1, GGT1, GHR, GHRHR, GHSR, GJA1, GLA, GLDC, GLO1, GLP1R, GLP2R, GLRA1, GLRA2, GLRA3, GLRB, GLRX, GLRX2, GLS, GLS2, GLT6D1, GLTP, GLUD1, GLUD2, GLUL, GLYAT, GLYATL1, GLYATL2, GM2A, GMPS, GNG2, GNMT, GNRHR, GOT1, GOT2, GP9, GPBAR1, GPD1, GPER1, GPHN, GPI, GPR12, GPR18, GPR35, GPR55, GPRC5A, GPT, GPT2, GPX1, GPX2, GPX3, GPX4, GPX5, GPX6, GPX7, GPX8, GRB2, GRIA1, GRIA2, GRIA3, GRIA4, GRID1, GRID2, GRIK1, GRIK2, GRIK3, GRIK4, GRIK5, GRIN1, GRIN2A, GRIN2B, GRIN2C, GRIN2D, GRIN3A, GRIN3B, GRM1, GRM4, GRM5, GRM7, GRM8, GSK3B, GSN, GSR, GSS, GSTA1, GSTA2, GSTA3, GSTA4, GSTA5, GSTK1, GSTM1, GSTM2, GSTM3, GSTM4, GSTM5, GSTO1, GSTO2, GSTP1, GSTT1, GSTZ1, GUCY1A2, GUCY2C, H1-4, H6PD, HABP2, HABP4, HADH, HADHA, HAGH, HAL, HAO1, HAO2, HAPLN1, HAPLN3, HAPLN4, HARS1, HBA1, HBB, HCAR2, HCAR3, HCK, HCRT, HCRTR1, HCRTR2, HDAC1, HDAC10, HDAC11, HDAC2, HDAC3, HDAC4, HDAC5, HDAC6, HDAC7, HDAC8, HDAC9, HDC, HDGF, HEPHL1, HEXB, HGF, HGS, HIBADH, HIF1A, HINT1, HLA-A, HLA-B, HLA-DQA2, HLA-DQB1, HLA-DRB1, HLCS, HM13, HMGCR, HMMR, HMOX1, HMOX2, HNF4A, HNF4G, HNMT, HNRNPA2B1, HNRNPD, HNRNPH1, HNRNPH3, HNRNPK, HNRNPL, HOXA10, HP1BP3, HPD, HPGD, HPGDS, HPN, HPR, HPRT1, HRH1, HRH2, HRH3, HRH4, HRNR, HS3ST3A1, HSD11B1, HSD11B2, HSD17B1, HSD17B10, HSD17B2, HSD17B3, HSD17B4, HSD17B6, HSD17B7, HSD17B8, HSD3B1, HSD3B2, HSP90AA1, HSP90AB1, HSP90B1, HSPA13, HSPA5, HSPA8, HSPB1, HSPD1, HSPG2, HTR1A, HTR1B, HTR1D, HTR1E, HTR1F, HTR2A, HTR2B, HTR2C, HTR3A, HTR3B, HTR3C, HTR3D, HTR3E, HTR4, HTR5A, HTR6, HTR7, HTT, IAPP, IARS1, IARS2, ICAM1, IDE, IDH2, IDH3A, IDH3B, IDH3G, IDO1, IFNAR1, IFNAR2, IFNG, IFNGR1, IFNGR2, IGF1R, IGF2R, IGFALS, IGFBP3, IGFBP7, IGLL1, IGSF10, IKBKB, IL11RA, IL12B, IL15, IL17A, IL1A, IL1B, IL1R1, IL1RN, IL2, IL23A, IL2RA, IL2RB, IL2RG, IL3, IL3RA, IL4I1, IL4R, IL5, IL5RA, IL6, IL6R, IMPA1, IMPA2, IMPDH1, IMPDH2, IMPG2, INS, INSR, IQGAP1, ISYNA1, ITGA2B, ITGA4, ITGA5, ITGAL, ITGAV, ITGB1, ITGB2, ITGB3, ITGB7, ITIH1, ITIH2, ITIH3, ITIH4, ITK, ITPA, ITPR1, ITPR2, ITPR3, IVD, JAK1, JAK2, JAK3, JCHAIN, JDP2, JUN, JUP, KARS1, KCNA1, KCNA10, KCNA2, KCNA3, KCNA4, KCNA5, KCNA6, KCNA7, KCNB1, KCNB2, KCNC1, KCNC2, KCNC3, KCND1, KCND2, KCND3, KCNE1, KCNH1, KCNH2, KCNH6, KCNH7, KCNJ1, KCNJ10, KCNJ11, KCNJ12, KCNJ14, KCNJ15, KCNJ3, KCNJ4, KCNJ5, KCNJ6, KCNJ8, KCNJ9, KCNK1, KCNK2, KCNK3, KCNK6, KCNK9, KCNMA1, KCNMB1, KCNMB2, KCNMB3, KCNMB4, KCNN1, KCNN2, KCNN3, KCNN4, KCNQ1, KCNQ2, KCNQ3, KCNQ4, KCNQ5, KDM5D, KDR, KEAP1, KHSRP, KIT, KLK1, KLK3, KLKB1, KNG1, KRAS, KRT1, KRT10, KRT12, KRT14, KRT16, KRT2, KRT5, KRT6A, KRT7, KRT8, KRT9, KRTAP5-2, KYAT1, KYAT3, KYNU, L1CAM, L3HYPDH, LALBA, LARS1, LARS2, LAYN, LCK, LCMT1, LCMT2, LCN1, LCT, LDHA, LDHAL6A, LDHAL6B, LDHB, LDHC, LDLR, LEF1, LEPR, LGALS1, LGALS3, LGSN, LHCGR, LIAS, LIG1, LIG3, LIMK1, LIPF, LIPT1, LMAN1, LPA, LPL, LRAT, LRG1, LRP1, LRP2, LSM6, LTA, LTA4H, LTB4R, LTC4S, LTF, LUM, LY96, LYN, LYZ, M6PR, MAEA, MAOA, MAOB, MAP1A, MAP2, MAP2K1, MAP2K2, MAP3K2, MAP3K20, MAP4, MAPK1, MAPK11, MAPK14, MAPK3, MAPK8IP1, MAPT, MARCO, MAT1A, MAT2A, MB, MC1R, MC2R, MCCC1, MCCC2, MCFD2, MCHR1, MCL1, MDH1, MDH2, MDM2, ME1, ME2, ME3, MET, METAP2, MGAM, MGMT, MGP, MGST1, MGST2, MGST3, MIF, MLNR, MMAA, MMAB, MMACHC, MME, MMP1, MMP10, MMP11, MMP12, MMP13, MMP14, MMP15, MMP16, MMP17, MMP19, MMP2, MMP20, MMP21, MMP23B, MMP24, MMP25, MMP26, MMP27, MMP28, MMP3, MMP7, MMP8, MMP9, MMUT, MOCOS, MPG, MPL, MPO, MR1, MRC1, MS4A1, MS4A2, MSMO1, MT-ATP6, MT-CO1, MT-CO2, MT-CO3, MT-CYB, MT-ND1, MT-ND2, MT-ND3, MT-ND4, MT-ND4L, MT-ND5, MT-ND6, MT1A, MT2A, MT3, MTAP, MTHFD1, MTHFD2, MTHFR, MTNR1A, MTNR1B, MTOR, MTR, MTRR, MTTP, MUC2, MYC, MYH9, NADSYN1, NAGA, NAGK, NAGLU, NAGPA, NAGS, NARS1, NARS2, NCAN, NCF1, NCF2, NCF4, NCOA2, NCS1, NDUFA1, NDUFA10, NDUFA11, NDUFA12, NDUFA13, NDUFA2, NDUFA3, NDUFA5, NDUFA6, NDUFA7, NDUFA8, NDUFA9, NDUFAB1, NDUFB1, NDUFB10, NDUFB2, NDUFB3, NDUFB4, NDUFB5, NDUFB6, NDUFB7, NDUFB8, NDUFB9, NDUFC1, NDUFC2, NDUFS1, NDUFS2, NDUFS3, NDUFS4, NDUFS5, NDUFS6, NDUFS7, NDUFS8, NDUFV1, NDUFV2, NDUFV3, NEIL1, NEIL2, NEK11, NEU1, NEU2, NFATC1, NFKB1, NFKB2, NFKBIA, NFS1, NGF, NID1, NISCH, NME1, NNMT, NNT, NOD2, NOLC1, NOMO1, NOS1, NOS2, NOS3, NOX1, NOXO1, NPC1L1, NPEPPS, NPM1, NPPB, NPR1, NPR2, NPR3, NPSR1, NPY2R, NQO1, NQO2, NR0B1, NR1H2, NR1H3, NR1H4, NR1I2, NR1I3, NR3C1, NR3C2, NR4A3, NRP1, NRXN1, NSDHL, NT5C2, NT5E, NTRK1, NTRK2, NTSR2, NUCB1, NUCB2, OAT, OAZ1, OAZ2, OAZ3, OBP2A, OCA2, ODC1, OGA, OGDH, OGFOD1, OGFOD2, OPLAH, OPRD1, OPRK1, OPRL1, OPRM1, ORM1, ORM2, OTC, OXCT1, OXCT2, OXT, OXTR, P2RX4, P2RY12, P2RY2, P3H1, P3H2, P3H3, P4HA1, P4HA2, P4HB, P4HTM, PADI1, PADI2, PADI3, PADI4, PADI6, PAEP, PAH, PAICS, PAM, PANX1, PAPSS1, PARK7, PARP1, PARP2, PARP3, PARS2, PBRM1, PC, PCCA, PCCB, PCDH19, PCNA, PCSK1, PCSK2, PCSK9, PCYT1A, PCYT1B, PDCD1, PDCD6, PDE10A, PDE11A, PDE1A, PDE1B, PDE1C, PDE2A, PDE3A, PDE3B, PDE4A, PDE4B, PDE4C, PDE4D, PDE5A, PDE6A, PDE6B, PDE6C, PDE6G, PDE6H, PDE7A, PDE7B, PDE8A, PDE8B, PDE9A, PDGFRA, PDGFRB, PDHA1, PDHA2, PDHB, PDIA3, PDK1, PDK4, PDPK1, PDXDC1, PDXK, PDXP, PEBP1, PECR, PEF1, PF4, PFAS, PFN1, PGAM1, PGD, PGF, PGK1, PGLYRP2, PGR, PGRMC1, PHB2, PHGDH, PHOSPHO1, PHYH, PHYKPL, PI4K2B, PIK3CA, PIK3CB, PIK3CD, PIK3R1, PIK3R2, PIK3R3, PIM1, PIPOX, PISD, PKLR, PKM, PLA2G1B, PLA2G2A, PLA2G2D, PLA2G2E, PLA2G4A, PLA2G6, PLAT, PLAU, PLAUR, PLCL1, PLD1, PLD2, PLEKHA1, PLG, PLIN3, PLOD1, PLOD2, PLOD3, PLPBP, PML, PMP2, PNLIP, PNP, PNPO, POLA1, POLA2, POLB, POLE, POLE2, POLE3, POLE4, POMC, PON1, POR, PPARA, PPARD, PPARG, PPAT, PPBP, PPCDC, PPIA, PPIB, PPIC, PPIF, PPIG, PPIH, PPP2CA, PPP2CB, PPP3R2, PPT1, PRDX1, PRDX2, PRDX5, PRDX6, PRG2, PRKAA1, PRKAA2, PRKAB1, PRKAB2, PRKAG1, PRKAG2, PRKAG3, PRKCA, PRKCB, PRKCD, PRKCE, PRKCG, PRKCI, PRKCQ, PRKCZ, PRKDC, PRLR, PRNP, PROC, PROCR, PRODH, PROS1, PROZ, PRSS1, PRSS2, PSAT1, PSG5, PSMB1, PSMB10, PSMB2, PSMB5, PSMB8, PSMB9, PSME1, PSPH, PTAFR, PTDSS1, PTDSS2, PTGDR, PTGDR2, PTGER1, PTGER2, PTGER3, PTGER4, PTGES3, PTGFR, PTGIR, PTGIS, PTGR2, PTGS1, PTGS2, PTH1R, PTH2R, PTK2B, PTK6, PTPN1, PTPN4, PTPRE, PTPRS, PVALB, PYCR1, PYCR2, PYCR3, PYGB, PYGL, PYGM, PZP, QDPR, QPRT, RAB9A, RAC1, RAC2, RACK1, RAF1, RAMP1, RAMP2, RAMP3, RANBP1, RARA, RARB, RARG, RARRES1, RB1, RBP1, RBP3, RBP4, RCAN1, RDH11, RDH12, RDH13, RDH14, RDH5, RDH8, RELA, REN, RENBP, RET, RETSAT, RFK, RGN, RHD, RHO, RHOB, RIC3, RIDA, RLBP1, RNASE1, RNASE3, RNGTT, ROCK1, ROCK2, RORA, RORB, RPE65, RPL10, RPL14, RPL18, RPL23A, RPL3, RPL35, RPL4, RPS13, RPS17, RPS18, RPS19, RPS2, RPS28, RPS5, RPS6, RPS6KA3, RPS6KA4, RPS8, RPS9, RPSA, RRM1, RRM2, RRM2B, RTCB, RXRA, RXRB, RXRG, RYR1, RYR2, S100A1, S100A12, S100A13, S100A16, S100A2, S100A4, S100A6, S100A7, S100A8, S100A9, S100B, S100P, S1PR1, S1PR5, SAA1, SCARB1, SCLY, SCN10A, SCN11A, SCN1A, SCN1B, SCN2A, SCN2B, SCN3A, SCN3B, SCN4A, SCN4B, SCN5A, SCN7A, SCN8A, SCN9A, SCNN1A, SCNN1B, SCNN1D, SCNN1G, SCO1, SCTR, SDC2, SDHA, SDHB, SDHC, SDHD, SDS, SDSL, SEC14L2, SEC14L3, SEC14L4, SELE, SELENOP, SELP, SEMG1, SEPSECS, SERPINA1, SERPINA3, SERPINA4, SERPINA5, SERPINA6, SERPINA7, SERPINB2, SERPINB3, SERPINB6, SERPINB9, SERPINC1, SERPIND1, SERPINE1, SERPINF1, SERPINF2, SERPING1, SF1, SF3A2, SFPQ, SFRP4, SGK1, SGPL1, SH2B3, SHBG, SHMT1, SHMT2, SI, SIGMAR1, SIK1, SIRT5, SIVA1, SLAMF7, SLC12A1, SLC12A2, SLC12A3, SLC12A4, SLC12A5, SLC12A6, SLC12A7, SLC13A1, SLC13A2, SLC13A3, SLC15A1, SLC15A2, SLC16A1, SLC16A2, SLC16A3, SLC16A4, SLC16A5, SLC16A6, SLC16A7, SLC16A8, SLC18A1, SLC18A2, SLC19A2, SLC19A3, SLC1A1, SLC1A2, SLC1A3, SLC1A4, SLC1A5, SLC1A6, SLC1A7, SLC22A11, SLC22A12, SLC22A4, SLC22A5, SLC22A6, SLC22A7, SLC22A8, SLC23A1, SLC25A10, SLC25A12, SLC25A13, SLC25A15, SLC25A18, SLC25A2, SLC25A20, SLC25A22, SLC25A29, SLC25A4, SLC25A5, SLC25A6, SLC29A1, SLC29A2, SLC2A1, SLC2A2, SLC32A1, SLC36A1, SLC38A3, SLC3A1, SLC52A2, SLC5A1, SLC5A2, SLC5A6, SLC6A1, SLC6A14, SLC6A2, SLC6A3, SLC6A4, SLC6A5, SLC6A7, SLC6A8, SLC6A9, SLC7A1, SLC7A11, SLC7A2, SLC7A3, SLC7A4, SLC7A7, SLC7A8, SLC7A9, SLC8A1, SLC9A1, SLCO1A2, SLCO1B1, SLCO1B3, SLCO2B1, SMN2, SMO, SMOX, SMPD1, SMPD3, SMPD4, SMS, SNAP25, SNCA, SNRPD2, SOAT1, SOAT2, SOD1, SORD, SPARC, SPTBN1, SPTLC1, SPTLC2, SPTLC3, SQLE, SRC, SRD5A1, SRD5A2, SRD5A3, SREBF1, SRI, SRP14, SRPK2, SRR, SRSF1, SRSF4, SST, SSTR1, SSTR2, SSTR3, SSTR4, SSTR5, ST14, STAB2, STAT5B, STIP1, STMN4, SUCLA2, SUCLG1, SUCLG2, SUCNR1, SULT1E1, SULT2A1, SULT2B1, SV2A, SYT2, SYTL4, TAAR1, TAB1, TAC3, TACR1, TAGLN2, TARBP1, TARS1, TARS2, TAS1R2, TAS1R3, TAS2R16, TAT, TBXA2R, TBXAS1, TCN1, TEK, TERT, TF, TFF1, TFF2, TFPI, TFRC, TGFB1, TGFBR2, TH, THBD, THNSL1, THRA, THRB, TKT, TLR2, TLR4, TLR7, TLR8, TLR9, TMLHE, TNF, TNFAIP6, TNFRSF1A, TNFRSF1B, TNFRSF8, TNFSF11, TNFSF13B, TNNC1, TNNC2, TOP1, TOP1MT, TOP2A, TOP2B, TP53, TP73, TPH1, TPH2, TPI1, TPK1, TPM1, TPMT, TPO, TPR, TPSG1, TPT1, TRAPPC3, TRDMT1, TRHR, TRMT1, TRPA1, TRPM8, TRPV1, TRPV2, TRPV3, TRPV4, TSHR, TSPO, TTLL3, TTR, TUBA1A, TUBA3C, TUBA4A, TUBB, TUBB1, TUBB3, TUBB4A, TUBB4B, TUBB6, TUBD1, TUBE1, TUBG1, TUFM, TXNDC12, TXNRD1, TYK2, TYMP, TYMS, TYR, UCK2, UCKL1, UGCG, UGDH, UGT1A9, UTRN, VAMP1, VAMP2, VARS1, VCAM1, VCAN, VDAC1, VDR, VEGFA, VEGFB, VIM, VKORC1, VKORC1L1, VLDLR, VTN, VWF, WARS1, WARS2, XDH, XIAP, YARS1, YARS2, YES1, YWHAB, ZYX

Column: 41598_2019_46715_MOESM2_ESM.xlsx-Sheet1-The_list_of_1179_genes_corresponding_to_epilepsy
Caption: The data of EP associated genes were collected from three databases: (**1**)  Table S1
Genes (1090): AAK1, ABCA2, ABCB1, ABCB4, ABCB5, ABCB6, ABCB9, ABCC1, ABCC2, ABCC5, ABCC8, ABCG2, ABL2, ACE, ACKR3, ACKR4, ACMSD, ACOT4, ACOT7, ACP1, ACSL4, ACTB, ADAM22, ADCY9, ADD1, ADD3, ADGRG1, ADGRG7, ADGRL2, ADGRV1, ADK, ADORA1, ADPRHL1, ADRA1A, ADRA1D, ADRA2A, ADRA2B, AFG3L2, AGO4, AGPAT3, AGT, AGTR2, AHCY, AKAP6, AKR1C4, AKT1, AKT3, ALB, ALDH2, ALDH5A1, ALDH7A1, ALG13, ALMS1, ALPI, ALPL, ALS2CL, AMT, ANK2, ANK3, ANKH, ANKK1, ANKRD12, AP3M2, AP3S2, AP4B1, APBA2, APEX1, APOE, AQP1, AQP4, AR, ARFGEF2, ARHGEF15, ARHGEF2, ARHGEF7, ARHGEF9, ARK2N, ARPC2, ARRDC1, ARSA, ARSD, ARX, ASAH1, ASCL1, ASH1L, ASXL1, ATAD2B, ATIC, ATP12A, ATP1A2, ATP1A3, ATP2B4, ATP4A, ATP6AP2, ATP6V0A2, ATP6V0C, ATP7A, ATRX, ATXN10, AUTS2, AVP, B3GNT4, BACE1, BCHE, BCKDK, BCL2, BCL9L, BDKRB1, BDKRB2, BDNF, BECN1, BEND3, BEST2, BHLHE22, BHLHE23, BMP4, BRAF, BRAT1, BRD2, BRS3, C1QTNF6, C1orf116, C3, C3orf22, CACNA1A, CACNA1G, CACNA1H, CACNA2D1, CACNA2D2, CACNB4, CACNG2, CACNG3, CADPS2, CALCA, CALHM1, CALM1, CALM2, CALM3, CAMK2D, CAMK2G, CAMK4, CAMSAP2, CANT1, CASK, CASP3, CASR, CAV2, CBL, CCDC125, CCL2, CCND1, CD46, CD47, CDC25B, CDC42, CDK1, CDKL5, CDS2, CELA3B, CELF4, CELSR1, CELSR3, CENPW, CEP55, CFAP53, CFLAR, CFP, CHD2, CHD4, CHIA, CHRFAM7A, CHRM1, CHRM2, CHRM3, CHRNA2, CHRNA4, CHRNA7, CHRNB2, CLASP1, CLC, CLCF1, CLCN1, CLCN2, CLCN4, CLCN6, CLN5, CLN6, CLN8, CLSTN1, CLU, CMA1, CNKSR1, CNN3, CNR1, CNTN2, CNTN5, CNTNAP2, COL18A1, COL4A1, COL4A4, COL4A5, COL6A2, COL6A3, COL6A5, COL7A1, COMT, COQ2, COQ3, COX8A, CP, CPA6, CPS1, CR2, CREB1, CREBBP, CRH, CRHBP, CRTAC1, CSMD2, CSN3, CSNK1E, CSNK1G1, CSTB, CTSD, CTTNBP2NL, CUBN, CUL2, CUL4B, CUX1, CUX2, CXCL3, CXCR6, CYP1A2, CYP26C1, CYP2A6, CYP2B6, CYP2C18, CYP2C19, CYP2C8, CYP2C9, CYP2D6, CYP2U1, CYP3A4, CYP3A5, CYSLTR2, CZIB, DAO, DAP, DAPK1, DBH, DBN1, DBP, DCAF7, DCX, DDIT3, DDX3X, DDX50, DENND6B, DEPDC5, DFFB, DHDDS, DHRS9, DHTKD1, DIAPH3, DIP2C, DLG4, DLL4, DLX1, DLX2, DMD, DNAH7, DNAH8, DNAJC6, DNM1, DNMT1, DNMT3A, DNPEP, DPM2, DPP7, DPYSL2, DPYSL3, DRD2, DSCAM, DSG2, DTX1, DTYMK, DYRK1A, EDIL3, EDNRA, EEF1A2, EEIG1, EFHC1, EGFR, EGR1, EGR2, EGR3, EHD2, EIF2B4, EIF2B5, EIF2S1, ELANE, ELAPOR2, ELN, ELOA2, ELOVL4, ELP4, EMILIN3, EPHA3, EPHB1, EPHB2, EPHX1, EPM2A, EPRS1, ERBB4, ERMARD, ERN1, ESR1, EXOSC2, EXOSC3, F2, F5, FABP7, FAM133B, FAM227A, FAM3C, FAM50A, FARP2, FARS2, FASN, FBLIM1, FCGR2B, FETUB, FGF13, FGF2, FGFR1, FHL2, FIG4, FLG, FLNA, FLNC, FLT4, FMR1, FN1, FOLR1, FOS, FOSB, FOXG1, FOXP2, FRAT2, FRRS1L, FTSJ1, FYN, GABARAP, GABBR1, GABBR2, GABPA, GABRA1, GABRA2, GABRA3, GABRA4, GABRA5, GABRA6, GABRB1, GABRB2, GABRB3, GABRD, GABRG2, GABRR2, GAD1, GAD2, GAL, GAS2, GAS2L2, GATD3, GBA1, GCM2, GCNT2, GCSAM, GET3, GET4, GFAP, GIGYF1, GJA1, GJA8, GJD2, GLB1L3, GLI3, GLIS3, GLRA2, GLRA3, GLS, GLS2, GLUD1, GLUL, GMEB2, GMPPB, GNA14, GNAO1, GOPC, GOSR2, GPHN, GPR108, GPRIN1, GPX1, GRAMD2A, GRIA1, GRIA2, GRIA3, GRIA4, GRID1, GRIK1, GRIK2, GRIK5, GRIN1, GRIN2A, GRIN2B, GRIN2C, GRINA, GRM1, GRM2, GRM3, GRM4, GRM5, GRM8, GRN, GSTM1, GSTM2, GSTT1, H2BC5, HADHB, HAP1, HAX1, HBEGF, HBS1L, HCK, HCN1, HCN2, HCN4, HDAC4, HDAC9, HEG1, HEMK2, HES1, HFE, HIF1A, HIP1, HIPK3, HLA-A, HLA-B, HLA-C, HLA-DRB1, HMGB1, HNF4A, HNRNPH1, HNRNPU, HP, HPGDS, HRG, HROB, HSD17B10, HSF2, HSPBAP1, HSPG2, HTR1A, HTR1B, HTR2A, HTR2C, HTR7, IAPP, IDH1, IER3IP1, IFT172, IGBP1, IGSF8, IL17A, IL1A, IL1B, IL1RAPL1, IL1RN, IL27RA, IL6, ILK, INPP4A, INS, INSR, IPO9, IQSEC1, IQSEC2, IRS1, IRS2, ITGB4, ITPR1, JRK, KCNA1, KCNA2, KCNAB1, KCNAB2, KCNB1, KCNC4, KCND2, KCND3, KCNE1, KCNH1, KCNH2, KCNH3, KCNH5, KCNIP3, KCNJ10, KCNJ11, KCNJ2, KCNJ3, KCNJ8, KCNJ9, KCNK2, KCNK3, KCNK9, KCNMA1, KCNMB3, KCNMB4, KCNQ1, KCNQ2, KCNQ3, KCNQ4, KCNQ5, KCNT1, KCNV2, KCTD7, KDM5C, KDR, KEAP1, KHDRBS3, KIAA0319, KIF1A, KIF4A, KLHL1, KLHL11, KLHL17, KLK1, KMT2A, KMT2B, KPNA7, KRT34, KRTAP1-3, L2HGDH, LAMA2, LAMB1, LBX1, LCE1A, LDLRAD1, LEF1, LEMD2, LEPR, LEPROT, LETM1, LGALS14, LGI1, LGI2, LGI4, LIAS, LOC102724023, LOC102724428, LPAR2, LRRC8D, MAGI2, MAGT1, MAK16, MAN2A2, MANBA, MANF, MAOA, MAP2, MAP3K8, MAPK1, MAPK8IP1, MAPT, MARK2, MAST1, MAST4, MBD5, MBP, MC3R, MCM9, MCTS1, MDM2, MDM4, ME2, MECP2, MED1, MEF2A, MEF2C, MEOX2, MIF, MINDY2, MIOX, MKLN1, MLLT3, MLYCD, MMP27, MMP8, MMP9, MMRN2, MPLKIP, MRPS23, MRS2, MSANTD1, MSH3, MT-ATP6, MT-ATP8, MT-CO1, MT-CO2, MT-CO3, MT-CYB, MT-ND1, MT-ND3, MT-ND4, MT-ND5, MT-ND6, MT1E, MTG1, MTHFR, MTMR11, MTOR, MTR, MTRF1, MTRR, MUC1, MUC7, MUSK, MVP, MYC, MYH14, MYH6, MYO3A, MYO5A, MYO7B, MYO9B, MYOM3, NAA16, NANS, NAT2, NBEA, NBPF9, NCOR2, NDUFA1, NECAP1, NEDD4L, NES, NEXMIF, NF2, NFASC, NFE2L1, NFE2L2, NFKB1, NGF, NGLY1, NHLRC1, NIPA1, NIPA2, NKAIN3, NLGN2, NLRP5, NLRP8, NOL11, NOS1, NOTUM, NPC1L1, NPY, NPY1R, NPY2R, NPY5R, NR1H2, NR2F1, NR3C1, NR3C2, NR4A3, NRARP, NRG1, NRP2, NRXN1, NSD1, NSD3, NSF, NTF3, NTRK2, NTSR2, NUFIP2, NUS1, ODC1, OPRD1, OPRM1, OR10H2, OR10S1, OSBPL5, OTX1, OXT, P2RX2, P2RX4, P2RX7, PACS2, PAFAH1B1, PAG1, PAK3, PAK6, PALLD, PAQR8, PASK, PAX3, PAX5, PAX6, PCDH10, PCDH12, PCDH19, PCDH7, PCDHB13, PCMT1, PCNX2, PDCL2, PDGFRB, PDIK1L, PDYN, PHEX, PHLDA1, PHOX2A, PHOX2B, PIGA, PIGM, PIGN, PIGO, PIGQ, PIK3AP1, PLA1A, PLA2G1B, PLAT, PLCB1, PLCG1, PLCG2, PLD1, PLD2, PLK3, PLXNA1, PLXNB2, PMP22, PNKP, PNMA8A, PNO1, PNPO, POLG, POMC, PPIA, PPIG, PPP1R3B, PPP1R3C, PPP3CA, PPP6R1, PQBP1, PRAG1, PRDM12, PRDM4, PRDX1, PRICKLE1, PRICKLE2, PRKCB, PRKCSH, PRKX, PRNP, PRODH, PROS1, PRR19, PRRC2B, PRRT2, PSEN1, PSEN2, PTBP1, PTEN, PTGS1, PTGS2, PTH, PTK2B, PTPA, PTPRD, PTPRR, PTPRZ1, PURA, PVALB, PWWP2A, QRSL1, RAB39B, RAB5C, RALBP1, RALGAPB, RALGPS1, RANBP17, RANGAP1, RAPGEF6, RARS1, RARS2, RASGRF1, RASIP1, RBFOX1, RBFOX2, RBFOX3, RBMS3, RBMY1A1, RCAN2, RCN2, RD3, RELN, REN, REPS1, REST, RFX3, RGMA, RGS14, RHOG, RIGI, RIOK3, RMND1, RORA, RP1L1, RPS19, RRP1B, RTKN2, RTN4, RTP1, RUNX3, RUVBL2, RXFP1, RYR2, S100A10, S100B, SAFB2, SCAF4, SCARB2, SCN1A, SCN1B, SCN2A, SCN2B, SCN3A, SCN5A, SCN7A, SCN8A, SCN9A, SDCBP2, SELENOW, SEMA5B, SEMA6A, SERPINI1, SESN3, SEZ6, SGCE, SGCG, SGK1, SH3BGRL2, SHH, SHMT1, SHROOM4, SIK1, SIRT1, SKA3, SLAMF1, SLC12A2, SLC12A3, SLC12A5, SLC12A6, SLC13A5, SLC16A1, SLC16A3, SLC17A6, SLC17A7, SLC1A1, SLC1A2, SLC1A3, SLC25A12, SLC25A21, SLC25A22, SLC26A11, SLC26A8, SLC2A1, SLC2A14, SLC2A3, SLC2A4RG, SLC32A1, SLC35A2, SLC35A3, SLC35F1, SLC38A1, SLC38A2, SLC4A10, SLC4A3, SLC5A10, SLC5A12, SLC6A1, SLC6A11, SLC6A12, SLC6A13, SLC6A4, SLC6A8, SLC8A1, SLC9A6, SLCO1A2, SLIT2, SLIT3, SMG9, SMS, SMUG1, SMURF1, SNAP25, SNAPC3, SNIP1, SNX25, SNX30, SNX33, SOD1, SOD2, SOS1, SOS2, SOX11, SOX2, SP1, SPARCL1, SPAST, SPG11, SPG7, SPINT2, SPTAN1, SQSTM1, SRF, SRPX2, SRRM2, SS18L1, SST, SSTR1, SSTR2, SSTR4, ST3GAL3, ST3GAL5, STAMBP, STK36, STPG2, STRADA, STX1A, STX1B, STXBP1, SUCLA2, SUCO, SULT1C4, SULT1E1, SV2A, SVIL, SVOPL, SYCE1L, SYN1, SYN2, SYN3, SYNGAP1, SYNJ1, SYT1, SYTL5, SZT2, TAAR2, TAF1, TAFA2, TAP1, TARP, TARS2, TBC1D24, TBC1D9, TCF4, TCF7L2, TCOF1, TEK, TENM2, TESC, TEX15, TFPI, TGIF1, TH, THAP1, THAP4, THOC2, THOP1, TIFA, TIMP4, TK2, TLE1, TLN2, TLR4, TLX1, TLX2, TMPRSS5, TNF, TNFAIP6, TNK2, TNKS2, TNNI3K, TOMM40, TOP1, TP53, TP63, TP73, TPH2, TPP1, TPTE2, TRAPPC10, TRH, TRIM29, TRIM32, TRIM8, TRIO, TRMT44, TRMT61A, TRMT9B, TRNP1, TRPC4, TRPM2, TRPV1, TRRAP, TSC1, TSC2, TSNAXIP1, TSPAN31, TSPEAR, TSPYL4, TTN, TTYH1, TUBB2A, TUBB3, TWNK, TXNRD1, UBA2, UBA5, UBD, UBE3A, UBQLN1, UBR5, UCP2, UGT1A1, UGT1A3, UGT1A4, UGT1A6, UGT2B7, UGT8, UNC5CL, USF3, USP31, USP42, USP48, VAMP2, VAMP7, VARS1, VARS2, VCP, VDAC1, VDAC2, VDR, VEGFA, VIM, VPS13A, VPS35L, VPS37A, VPS52, VRK2, WARS1, WASHC2C, WASL, WDFY2, WDR19, WDR45, WDR62, WDR82, WNK1, WWOX, XPO1, YWHAG, YWHAZ, ZBTB40, ZC3HAV1, ZFHX3, ZFYVE26, ZMYND8, ZNF12, ZNF182, ZNF385D, ZNF467, ZNF804A, ZNF83, ZNF839, ZSCAN2, ZSCAN21, ZSWIM8
